Gene lists read by software from the paper's tables and supplementary files (Rummagene). Names were converted to human gene symbols, whatever the organism studied; row order is not kept.

Genes (5): FDXR, SOD1, VIM, GSTA1, APOA1
Column: 1984-3143-ar-15-s1-0791.nxml--Gene_symbol
Caption: Commonly identified proteins among at least two of these three studies are listed in **Table 3**  Proteins identified as differentially abundant during the estrous cycle and pregnancy in at least two proteomics studiesVIMAPOA1ANXA1, ANXA5FDXRGSTA1SOD1

Paper: PMC9536077
